Paper: PMC9845056
Gene lists read by software from the paper's tables and supplementary files (Rummagene). Names were converted to human gene symbols, whatever the organism studied; row order is not kept.

Column: BMRI2023-5984361.nxml--Gene_name
Caption: CASP3, ALB, EGFR, ERBB2, STAT3, GAPDH, and CCND1, were collected for pathway enrichment analysis (**Table 2**)  The key targets of HQHG for ITP treatment and the topological parametersALBTNFGAPDHSRCEGFRSTAT3CASP3MMP9ESR1PTGS2PPARGTLR4CCND1IL2ERBB2ICAM1MAPK1PIK3CAITGB1ACE
Genes (20): TLR4, STAT3, GAPDH, PTGS2, MMP9, ITGB1, IL2, PIK3CA, EGFR, SRC, MAPK1, TNF, ESR1, CASP3, ACE, CCND1, ERBB2, PPARG, ICAM1, ALB
